Paper: PMC5356839
Gene lists read by software from the paper's tables and supplementary files (Rummagene). Names were converted to human gene symbols, whatever the organism studied; row order is not kept.

Column: oncotarget-08-2758.nxml--UP_REGULATED_GENES_IN_MPM
Caption: When comparing gene expression with status condition: a **2**  Differentially expressed genes between MH and MPMGENESLGALS3PDGFRBITGAMPECAM1CAV1MMP9NF2PAPPAITGA5TACC1MYH11CD44PPARAACSL1TGFBR2BAP1VWFMMP1FN1ITGA7ADCY4MMP7COL1A1NOTCH1TPPPJAG1DNMT1EGR3EMX2Gli1SOD1PTGS2ESR2SELEJUNBCOL16A1PTGISSDHBEEF2COL4A2ITGA4PIK3CAMMP12SDC1BMP1TUBB2BTERTCD274CDK4MMP14GNAQTHBS2PDCD1CDKN2BSERPINE1SFRP1FGF2LAMC1CDKN2A
Genes (57): ADAMTS8, ASS1, AURKA, BIRC5, BUB1, CCNB1, CCNB2, CCNO, CDH1, CDH11, CDK1, CDK7, CENPF, CFB, CHEK1, CLDN15, CTNNA1, CXADR, DNMT3A, DSP, EGFR, EIF4G1, FANCI, GALNT7, HEG1, IFITM1, ITGA3, ITGB4, KRT5, LAMA3, LGALS3BP, MAD2L1, MAGED1, MCM2, MCM4, MICAL2, MKI67, MMP10, MMP3, MSLN, NDC80, NME2, NMU, PAK4, PCNA, PKM, PLK1, PLK2, RAD21, SMARCA4, SULF1, TIMP3, TNPO2, TOP2A, UBE2T, VEGFA, XPOT

Column: oncotarget-08-2758.nxml--Unnamed_3
Genes (58): ACSL1, ADCY4, BAP1, BMP1, CAV1, CD274, CD44, CDK4, CDKN2A, CDKN2B, COL16A1, COL1A1, COL4A2, DNMT1, EEF2, EGR3, EMX2, ESR2, FGF2, FN1, GNAQ, ITGA4, ITGA5, ITGA7, ITGAM, JAG1, JUNB, LAMC1, LGALS3, MMP1, MMP12, MMP14, MMP7, MMP9, MYH11, NF2, NOTCH1, PAPPA, PDCD1, PDGFRB, PECAM1, PIK3CA, PPARA, PTGIS, PTGS2, SDC1, SDHB, SELE, SERPINE1, SFRP1, SOD1, TACC1, TERT, TGFBR2, THBS2, TPPP, TUBB2B, VWF
